Paper: PMC9511091
Source: Rummagene, which extracts columns of genes from supplementary tables. Genes are given as human symbols even where the study used another organism, and not in the table's order.

Column: RTH2-6-e12800.nxml--Study_ID
Caption: The patient cohort is described in Table **1**  Clinical description of the patient cohortHH01HH02HH03HH04HH05HH06HH07HH08HH09HH10HH11HH12HH13HH14HH15HH16HH17HH18HH19HH20HH21HH22HH23HH24HH25HH26HH27HH28HH29HH30
Genes (16): NDNF IL17RD SPRY4 FEZF1 HS6ST1 NHLH2 WDR11 FSHB TACR3 SEMA3A DUSP6 FGF17 FLRT3 TCF12 LHB TAC3
